Gene lists read by software from the paper's tables and supplementary files (Rummagene). Names were converted to human gene symbols, whatever the organism studied; row order is not kept.

Genes (9): GAPDH, GCG, INS, NANOG, NEUROD1, PDX1, POU5F1, SLC2A2, SOX2
Column: ajas-19-0796.nxml--Name
Caption: (Thermo Fisher Scientific, Carlsbad, CA, USA) supplemented with a 10 μM specific primer set (**Table 1**)  Primers used for real time polymerase chain reactionGAPDHOCT4SOX2NANOGINSNEUROD1GCGSLC2A2NKX6-1PDX1

Paper: PMC7649066
